Gene lists read by software from the paper's tables and supplementary files (Rummagene). Names were converted to human gene symbols, whatever the organism studied; row order is not kept.

Genes (383): DCC, TRIM43, OGDH, GALR1, MISP, UBASH3A, DENND1A, RFX6, TMEM229A, SNRPD1, CRYBG3, TMPO, KIF5C, SPTBN1, ZNF485, OTUD4, CREM, DHX8, CACNA1E, CCDC57, HDGF, GALNT5, HSPG2, NEK5, ANKRD36C, FLACC1, NFE2L2, NID1, C2CD4A, GCM2, DOCK4, C1orf116, MUC19, RAD51AP2, ERLIN1, TECTA, ATG2B, FEM1B, PRDM10, ALLC, SMAD9, ATXN10, DLX5, CLUH, NYAP2, ABCC12, GOLGA6L2, TLE2, GINM1, RUNX1, ANK1, CARMIL1, SH3TC2, GHDC, ZNF2, AMOT, DMXL2, MIER3, KIF18A, ALDH16A1, ADSS2, PCDH20, ETV2, OXR1, ESPNL, SYT16, PRRC2C, PIK3CA, PLK5, ADCK2, NDN, BAZ1A, MYOM3, TNFSF11, C2orf78, COPG1, MYO18B, FOXN1, ANKRD17, KDM3B, ZNF703, GRAMD1A, MLNR, CPNE1, ANKRD12, DNTTIP1, DNAH12, NELL2, PIK3R5, FYCO1, CREB3L1, GPR179, WWP1, OR6K3, AKAP3, RTN4RL2, MTCH1, NFATC2, NT5E, LUM, PLD2, SART3, TBK1, HEATR1, TRPM6, NFRKB, ELP6, CCDC7, RGS14, SDHAF1, CDC42BPG, DIAPH3, FGFR3, DMD, LRP1, LRRC15, ZBTB38, SFN, CHD5, SFXN1, SSU72, ZEB2, HMCN2, ANO1, PANX2, NOX3, TTLL5, USP50, PRKCZ, NPIPB11, CEP295, ZFYVE26, TOR1A, NEU2, HERC2, TNC, PATJ, LRTM3, SPC24, FEZ2, PCDH17, MDN1, ZNF644, LYRM1, GRK7, AKAP12, PRR12, PCNX3, LZTS1, IL16, TAP2, PTPRH, FGD5, SNX31, MFN2, GASK1A, SNX9, PIK3C2G, MYLK, NBPF3, FFAR2, RNF145, TNFAIP3, PHC3, RAP1GAP, PTPN5, NBEAL2, ADCY2, DBN1, OR51F2, EXOC4, OSBPL10, MEI1, HIPK3, ATG7, OBSCN, MGA, MCUB, CRAMP1, FLNA, SELENBP1, PTPN11, ANO5, H1-8, GPR26, FUS, FZD1, ABI2, PRIMPOL, SEPTIN9, NRROS, DNAH14, CFAP299, SMAD4, OR2M5, WEE1, PPP1R3C, SIPA1L2, DYRK2, TCERG1L, SLC6A17, IPO7, FOXO6, LRIT2, CTR9, DOCK5, OSBPL8, EIF3E, ZNF280A, INSR, CLASP2, CRACDL, RGL3, MEIG1, SMC3, PTGS1, ZNF746, SEM1, OR5A1, ARSI, PHLPP1, ZNF236, MUC7, IDH1, ACOT7, RPAP1, SLC22A9, KRTAP5-7, PAK5, ZNF512, GZMM, PPP2R5C, FMO1, LRRK1, TRIM23, ITGB6, OTOGL, MED23, DOP1A, PCDH10, CHST2, SETX, DARS1, CEP112, INO80D, SPART, KRTAP4-9, CPZ, LACRT, FGFR4, KCNA1, DAB2IP, ORC2, CPXCR1, RICTOR, ECEL1, TMEM200C, NSMCE2, MYO3A, PLA2G7, TP53, KANSL3, CDK5RAP3, GSE1, ZKSCAN5, DDX1, PSME4, RIF1, UGGT1, MUC16, IL17D, HBD, EDN3, ZC3H7A, VWA3B, ESRP1, ZBTB11, KIF4B, VMA21, PKD1L1, BCL2L10, PLEKHH2, XIRP2, ERRFI1, OR5AN1, SNRNP70, TTN, STIL, EFHC2, NPHS1, FRAS1, SRRM2, PRODH2, NFATC3, SLFN13, SPATA6L, CLSPN, TGFBR3, TRIM37, PPP1R3A, NECAB2, ADGRV1, CHRD, BACH2, SLC15A3, CEACAM3, KRT77, USP13, TCHP, PRKD1, MXRA5, TEP1, NWD2, MYO5B, JUP, TTC3, KDM5B, ZNF467, IDH3A, AXIN2, ASPNAT, SNX19, UNC13C, YTHDC2, DECR2, PRSS37, MAGEA11, USP42, KCNB2, FOXD1, KIF3B, TGFB1, DGKK, PWP1, ZKSCAN1, RP1, ILF3, GRIA2, ARHGEF1, SMYD3, GP2, GDF10, NEDD4, GRM8, MATN2, RLF, SYNE1, SLITRK1, HECW2, MAGEL2, TRPM4, LGR4, SMO, ABCD1, CACNA1F, SH3TC1, OR1D2, PTPN21, FECH, ATN1, NUP160, GRK4, ABTB2, BNC1, KRTAP9-1, SELL, ACTA1, GTF3C1, SAMD9, COL18A1, CRYM, GLOD5, PPP2R3A, HIBCH, AHNAK, TMEM125, GUCY1B1, ZCCHC2, SLCO1C1, MROH1, CELF6, ADCY5, ZC3H14
Column: CAS-114-2145-s001.xlsx-Table_S6-Unnamed_15
Caption: and the coverages of the target regions in all samples are shown in Table **S1**  Table S1  Click here for additional data file

Genes (35): IDH1, RUNX1, PTPRT, BUB1B, PTPN11, SMO, NFATC2, SH3GL1, DCC, FUS, ANK1, ZFHX3, NFE2L2, DDX5, CREB3L1, TFEB, TNC, EIF3E, FGFR4, AXIN2, NUTM1, TP53, FGFR3, FLNA, SMAD4, MTOR, MUC16, PIK3CA, TNFAIP3, TGFBR2, CYLD, PRKACA, SEPTIN9, STIL, BAZ1A
Column: CAS-114-2145-s001.xlsx-Table_S6-Unnamed_21
Caption: and the coverages of the target regions in all samples are shown in Table **S1**  Table S1  Click here for additional data file

Genes (530): GRK7, ZNF644, RUNX1, MAMDC4, MEIOSIN, FGD5, COL18A1, DVL1, PLD2, CELF6, CEACAM3, FECH, BACH2, DHX8, TTN, NT5E, KDM5B, SLC15A3, CYLD, SMYD3, DISC1, DOCK4, C1orf116, CRAMP1, MEI1, SLC4A2, SLCO4A1, USP42, HEATR1, TMED2, C16orf86, ZBTB11, SDHAF1, AMH, GINM1, FUS, VN1R2, EDN3, ZNF236, MTCH1, PLA2G4E, SMAD4, PTPRT, CACNA1F, KRTAP5-7, KIF3B, SSU72, NID1, TMC2, GCM2, CPXCR1, SAMD9, ZFHX3, TMPO, INSR, ZCCHC2, KANSL1, SNRNP70, GP2, DARS1, MEPCE, FBXL13, PLA2G7, FARSA, ANKRD39, SFXN1, DIAPH3, GASK1A, ECEL1, DNAH14, HSPG2, TNFRSF25, HBD, ZNF746, BUB1B, NBPF3, EXOC4, NCK1, ATG2B, SH3TC2, SH3GL1, TMEM229A, PANX2, TRIM43, ADCY2, PLCB2, EEF1B2, PGC, NDN, PFKP, CHRM4, SNX19, MATN2, ANK1, HMCN2, DENND1A, NFRKB, PTPN22, MYO9B, RGS14, KRTAP4-9, USP50, UBIAD1, CNRIP1, ZNF512, SLFN13, ZEB2, ASPNAT, TMEM200C, ZNF649, FERMT2, MED12L, SART3, NOX3, PINLYP, SPTBN1, GUCY1B1, CARMIL1, MDK, CLUH, SNTG2, CMPK2, PTPN5, DDX5, ETV2, SLITRK1, FYCO1, PPP1R3C, TCHP, HDGF, CFAP99, LSR, ZBTB48, AHNAK, PTGS1, ARHGEF1, FLNA, MUC16, SELL, ATXN10, DECR2, WEE1, KIF4B, ANO5, SLC30A4, ZKSCAN5, MFN2, BAD, PCDH10, OSBPL10, VWA3B, MUC7, CREB3L1, MLNR, SFN, PCDH17, MYO7B, ANKRD12, GNAZ, MYO3A, CLASP2, SETX, MCM6, NBEAL2, NUP160, WWP1, NELL2, C2CD4A, FOXN1, ADSS2, VEGFC, NUTM1, TEP1, RAP1GAP, LYRM1, MATN4, EIF3E, NECAB2, ADGRV1, DNAH12, MYO18B, SNX9, MYLK, YTHDC2, GALNT5, AMOT, LZTS1, CRACDL, PCNX3, HCN3, PKD1L1, ELOA, TCERG1L, OR1D2, DOP1A, NEU2, ADGRG2, ARSI, MAP3K14, CCDC7, CLSPN, AXIN2, USP13, TACC3, FOXD1, OBSCN, PRDM10, TRIM23, DLX5, FLACC1, ANKRD9, ALDH16A1, PSME4, SPART, RP1, DNAH9, KCNA1, GRIA2, GRK4, NR0B2, RAD51AP2, SLCO1C1, ESPNL, MED16, MDN1, OR6K3, MED23, ABTB2, CHD5, PRODH2, RHD, PPP2R5C, DDX1, PRR12, TEX13A, NPIPB11, CPZ, OR5AN1, ZMYND15, MRPS2, TECTA, RPAP1, ATG4D, MCUB, PWP1, RICTOR, TNFSF11, ZNF2, OGDH, RFX6, TMEM125, ZNF319, MYO5B, KIAA0586, LRTM3, PTPRH, CHAF1A, GHDC, CRYM, PRKCZ, MYH1, GTF3C1, CEBPD, PHC3, UGGT1, KDELR1, GLOD5, SMAD9, MRPS18B, OR51F2, PARP10, ZC3H7A, DMXL2, DNTTIP1, VMA21, RHBDL1, ANKRD36C, PAPOLB, ADCK2, IL17D, ILF3, LRRK1, INO80D, STAT2, QTMAN, HERC2, B3GNT9, ZNF20, RPS11, DAB2IP, CDKN2D, ANO1, MUC19, GNA14, TLE2, SNRPD1, G0S2, LRP1, DUSP5, RLF, PTPN21, TNFAIP3, DCHS2, BTBD17, ZFYVE26, FMO1, SPATA6L, FEM1B, SEPTIN9, TGFBR3, FAM50A, PLEKHG3, BRF2, MAGEA11, PCDH20, PRSS37, PRIMPOL, AHNAK2, ZNF485, LACRT, ZNF280A, DEAF1, FRAS1, P2RY11, ATN1, SCUBE1, CGREF1, PAK5, SLC30A6, CFAP57, MZB1, KDM6B, GZMM, CHRD, SAMD1, CEP295, ORC2, OR5A1, PCNX1, PTPN11, NWD2, PIK3R5, SIPA1L2, MISP, SYNE1, GOLGA6L2, TOR1A, XIRP2, POLN, KRTAP22-1, AKAP3, P4HTM, DYRK2, MIER3, MEIG1, TRIM41, TTC3, HIPK3, PRKD1, FFAR2, SELENBP1, TBK1, GPN3, NSMCE2, ANGPTL1, ZNF467, UBASH3A, RNF145, RGL3, OXR1, TRPM4, STIL, GPR26, FGFR4, ATRIP, MROH1, SMC3, NPHS1, TGFB1, ANKRD17, SF3A2, GDF10, ACOT7, NRROS, ZNF703, KRT77, PLK5, KIF18A, PI4KA, CRYBG3, CPNE1, SH3TC1, KCNB2, ABCC12, MYOM3, IDH1, FZD1, DGKK, TNC, NFE2L2, ERAP1, ZNF487, GAS6, PHLPP1, TRPM6, GSE1, TTLL5, CREM, RIF1, KANSL3, KRTAP9-1, LRRC15, SLC6A17, CTR9, ALLC, USP45, UBE2B, MFHAS1, PTX3, UNC13C, DOCK5, ATG7, PIK3CA, JUP, ZNF391, CEP112, BMI1, PLEKHH2, ABCD1, OTOGL, LUM, CDC42BPG, SMO, DBN1, IPO7, SNX31, SYT16, OTUD4, NFATC3, PCDHB15, KDM3B, ZKSCAN1, DMD, LRIT2, SLC2A13, TRIM37, FOXO6, ZC3H14, RTN4RL2, SEM1, OTOF, KLHL35, ALG2, NEDD4, ADGB, SRRM2, LGR4, CMTR2, BCL2L10, SOX17, KIF5C, POMT1, ABI2, CLIC3, C2orf78, DCC, CDK5RAP3, PIK3C2G, SPC24, OR2M5, SHBG, IDH3A, ELP6, H1-4, FRG1, CACNA1E, PDCD6IP, ADCY5, ERRFI1, GPR179, NEK5, SLC22A9, NFATC2, CERT1, GRAMD1A, PPP1R3A, GRM8, HIBCH, BNC1, RPS2, TP53, CHST2, NALCN, KIFBP, PRRC2C, GPC2, FAT2, EFHC2, NOTCH3, MXRA5, OSBPL8, FEZ2, CCDC57, TGFBR2, NYAP2, CHRM1, MAGEL2, TAP2, IL16, H1-8, ACTA1, GALR1, CFAP299, SMC4, PATJ, MSL2, AKAP12, HYAL1, FGFR3, MGA, PPP2R3A, ESRP1, COPG1, ERLIN1, ZBTB38, INSIG1, HECW2, BAZ1A, ITGB6, ACTR6
Column: CAS-114-2145-s001.xlsx-Table_S7-Unnamed_5
Caption: and the coverages of the target regions in all samples are shown in Table **S1**  Table S1  Click here for additional data file

Genes (482): DOP1A, MEIOSIN, ADGB, OR5A1, PCDH17, FOXD1, PRIMPOL, MED16, PLCB2, SNX31, OR5AN1, OSBPL8, ZKSCAN5, OGDH, GSE1, PLD2, CHD5, FEZ2, RP1, TLE2, TMEM125, P2RY11, ADGRV1, PIK3CA, ATXN10, WWP1, CDC42BPG, ELP6, RGL3, PHLPP1, ATN1, CACNA1F, MAGEL2, GOLGA6L2, ZNF512, PKD1L1, DLX5, CHRD, CFAP299, CMTR2, MRPS2, SF3A2, PDCD6IP, USP42, TEP1, GLOD5, PFKP, VMA21, MRPS18B, XIRP2, VEGFC, RAD51AP2, MYOM3, UNC13C, ALLC, CNRIP1, STIL, PRRC2C, NRROS, SH3TC1, PRKD1, QTMAN, TGFBR3, PRODH2, CERT1, CRACDL, TBK1, CPXCR1, TCERG1L, NEU2, TNFSF11, INSIG1, AMOT, H1-8, ZMYND15, TMEM200C, KDM6B, MED23, ZKSCAN1, PPP1R3A, ANGPTL1, ADCK2, PTPRH, LACRT, PHC3, MCM6, RLF, ZC3H14, KIF18A, NSMCE2, FAT2, EFHC2, TP53, PPP2R5C, NFRKB, PAPOLB, OR1D2, COL18A1, SOX17, NR0B2, CEP295, PTX3, GRK4, PCDH10, CLSPN, PRSS37, DNAH12, GRIA2, CCDC7, EDN3, ANO1, ZCCHC2, CELF6, ANK1, MYO7B, CCDC57, NWD2, TRPM6, NUTM1, RHD, DNAH14, DCC, VN1R2, CLIC3, VWA3B, IDH1, PCDHB15, CPNE1, MROH1, SART3, KDM5B, C1orf116, ZFYVE26, ZNF280A, KRT77, TRIM43, DOCK5, FGFR4, ANKRD39, HDGF, PLA2G4E, KANSL3, PARP10, DBN1, PGC, BAZ1A, PLA2G7, SFXN1, SLC30A4, YTHDC2, SMC3, MISP, MFHAS1, ERAP1, MIER3, CHAF1A, OR2M5, STAT2, TMED2, IPO7, B3GNT9, OTOGL, MUC16, CRYBG3, HSPG2, ADSS2, FOXO6, GP2, FRG1, LRRK1, FLNA, LUM, RFX6, PLK5, FZD1, NUP160, DNAH9, SPATA6L, USP13, BMI1, GAS6, UBIAD1, FBXL13, DEAF1, SPART, ESPNL, ETV2, ZNF487, MATN4, GUCY1B1, RPS11, SLITRK1, C2CD4A, DMD, BAD, RAP1GAP, SMAD9, FEM1B, CMPK2, RTN4RL2, HMCN2, AKAP12, CHST2, PIK3R5, PSME4, MUC19, NFATC3, CEACAM3, TRIM41, CFAP57, ELOA, BRF2, LZTS1, FGFR3, POMT1, SEM1, NDN, TEX13A, GDF10, PLEKHH2, ILF3, HBD, DDX1, KDELR1, ADCY2, DOCK4, SHBG, SNRPD1, NBPF3, DYRK2, SH3TC2, GALNT5, UBASH3A, LRP1, IL16, ITGB6, SPC24, SRRM2, ZC3H7A, SEPTIN9, SLC6A17, TMC2, PRDM10, MFN2, CACNA1E, CEP112, ARHGEF1, OSBPL10, ZNF649, AXIN2, RGS14, NFE2L2, SCUBE1, ZEB2, PTGS1, PCNX1, SMAD4, KRTAP5-7, FLACC1, ALG2, PRR12, RPS2, ZFHX3, ERRFI1, PWP1, GHDC, BNC1, ZNF236, ZNF485, NT5E, OTOF, NPHS1, DISC1, TMEM229A, ABCC12, ADCY5, GRK7, KCNB2, KIF5C, INSR, CPZ, MLNR, CYLD, C16orf86, H1-4, ZNF319, SMC4, POLN, SLFN13, PINLYP, DVL1, TGFB1, OTUD4, PPP2R3A, PI4KA, MYO9B, CHRM1, KIAA0586, KRTAP22-1, CREB3L1, G0S2, MEPCE, ABI2, CDK5RAP3, MAGEA11, LSR, SNX19, MED12L, NOTCH3, ZNF391, DCHS2, TCHP, NCK1, TTLL5, SYNE1, GPR179, RUNX1, SH3GL1, FARSA, NFATC2, LRIT2, MATN2, NPIPB11, ARSI, DDX5, USP45, FAM50A, NYAP2, USP50, KLHL35, GZMM, LGR4, TMPO, ANO5, DECR2, LYRM1, SDHAF1, DARS1, UGGT1, SIPA1L2, C2orf78, WEE1, SLC4A2, ATG7, FYCO1, TNFAIP3, GASK1A, CHRM4, SFN, ANKRD9, TGFBR2, TRPM4, RICTOR, HEATR1, ZNF703, SLC2A13, NOX3, GPR26, KIF3B, NELL2, ASPNAT, GNAZ, UBE2B, SLC15A3, MUC7, AMH, JUP, ESRP1, BCL2L10, DAB2IP, LRRC15, MYH1, ACTR6, BACH2, SELENBP1, IL17D, SAMD1, MEI1, KDM3B, PATJ, ACOT7, SYT16, MZB1, OR6K3, SMO, MAP3K14, TACC3, ANKRD12, PANX2, PRKCZ, SLCO4A1, TTC3, PTPN11, ZNF20, DGKK, SELL, ZBTB48, MAMDC4, CARMIL1, TAP2, KIF4B, CRYM, PTPN5, PIK3C2G, CRAMP1, AHNAK, EXOC4, MCUB, ZNF746, SNTG2, CFAP99, MYLK, TTN, MDK, CLASP2, ECEL1, AKAP3, KRTAP4-9, MSL2, HIBCH, FUS, AHNAK2, ANKRD36C, DENND1A, MEIG1, NEDD4, SLCO1C1, PCNX3, FGD5, TRIM23, CGREF1, TECTA, ZNF644, MGA, PCDH20, MXRA5, SMYD3, SLC30A6, MYO18B, BUB1B, ALDH16A1, ZBTB11, SSU72, CEBPD, HIPK3, GRM8, PAK5, MDN1, PTPN22, SLC22A9, EIF3E, PTPN21, CTR9, FFAR2, SPTBN1, KRTAP9-1, MYO3A, TRIM37, SAMD9, PTPRT, GTF3C1, NBEAL2, MYO5B, ZBTB38, DHX8, DUSP5, MTCH1, OBSCN, EEF1B2, FRAS1, SNX9, TNC, ORC2, ACTA1, OR51F2, NECAB2, BTBD17, GALR1, DNTTIP1, RHBDL1, ABCD1, ABTB2
Column: CAS-114-2145-s001.xlsx-Table_S8-Unnamed_5
Caption: and the coverages of the target regions in all samples are shown in Table **S1**  Table S1  Click here for additional data file

Genes (365): LTBP4, FFAR4, HERC1, SALL4, POTEA, MYOZ2, INA, DMRT3, NFX1, ROBO1, RGL3, SNX4, CNN2, CORO2B, NFYC, MICB, LTN1, CYTL1, LRCH2, MGARP, FBXO34, PHF20, PRSS16, MYO1B, TNFSF13B, MUC6, SKIC2, ATP6AP2, SMAP2, ST6GAL2, ARHGAP20, FIBCD1, RGS20, AHNAK2, ARAP3, FN1, GABRA2, ACSS3, ABCB4, ITGAL, DGLUCY, ZNF492, CTTNBP2NL, CBFA2T2, GRK3, SIGLEC6, EVI5L, SLC5A12, DPF2, LRRC7, SIX4, ST3GAL5, PCDHGA1, DOCK8, SUDS3, ANKRD12, ANKRD6, ARHGAP42, NUAK1, RPA2, BRD10, SBSN, PTEN, CTDSPL2, FAM133A, ZNF462, INTS6, SLC6A16, SLC6A7, TNC, FNIP1, USP40, GLB1L3, LRRC25, AHNAK, NLN, GPC6, RIMS2, INO80, USP54, CDK15, SYDE2, PHLDB2, KIF1B, PADI1, KCNV2, ZNF667, GNE, CFAP251, ELMOD2, AQP11, SLC9C2, ZFAND1, LONRF3, SLC35F5, ATOSA, FCER1A, SKAP1, FMN1, CACNA1H, GFRA2, SBNO2, CD248, CSTF3, TET3, GPD2, NUP214, ACACA, SERPINB7, IFRD1, NCOA1, HSPG2, TRIM9, SYNJ2, LOXL2, TDRD1, EPHB3, VASH1, NWD1, HECTD4, CALCB, GREB1L, FZD6, ZKSCAN1, GKAP1, SENP6, AFDN, RERE, CREBZF, DYNC2H1, HNF4A, SEMA6C, MITF, PLB1, PLAAT4, AGMAT, RAB3IP, SACS, ADGRL2, CEP350, ZNF589, CHMP4C, MAST2, AUTS2, CFAP263, DLC1, MYL4, EPHA6, INTS10, CDK5RAP2, NFE2, MIA2, SHANK1, CTCFL, RBM6, IQCH, ERCC2, SCARA5, HEATR3, NOS2, MS4A14, PPM1A, FAM135A, SLC39A12, DDIAS, LDHB, OR5D18, FAM220A, ARHGAP33, MALRD1, TMEM125, RHOBTB2, PARD6B, EIF2AK3, COL1A2, CORO1C, SETX, PLIN2, NFATC3, NBAS, PCID2, CCNT2, FRA10AC1, DOT1L, ZNF496, RNF144B, DOCK5, DLST, WDFY4, OR2AG2, OSBPL7, UNC5C, FAN1, C10orf71, HOOK3, SCN8A, HDX, PYGM, RBBP8, BRDT, LAMP2, PAFAH1B1, CEP85L, TTC21A, KCTD7, NLRP13, OR5M1, NCOR2, MRE11, ABCC5, MTREX, CABIN1, PDHA1, PRKCZ, OR9G1, COL3A1, UCK1, IFT54, ZNF792, FANCI, SPTA1, ZNF713, THSD7A, ST3GAL2, BAHD1, CD1A, ROS1, MTCL2, MAP3K1, TP53, NET1, HFM1, PLEKHG2, ARV1, LAMC3, MKI67, YEATS2, RARS2, OR10X1, AIPL1, NFE2L2, U2SURP, TIE1, SLC23A1, CHRD, MED17, SALL2, ZNF735, STRN4, TRPM8, ADAMTS16, ATP8B3, ARAP2, ROCK1, ITGB8, FGFR3, SLFN11, KIAA1549L, TMEM214, ITSN1, LRP1B, CLIP2, PIK3CA, COG7, TECPR2, PHF3, ZNF530, TBC1D9, DSP, BRD2, DUS2, OR2M7, RD3, XDH, BRINP1, NFATC1, OTOR, TUT7, SLC26A9, ALDH9A1, NELFA, NOTCH2, KDM3A, OTOGL, CD109, WARS1, DDX50, TBC1D20, PLEKHM2, CLPB, MID1, ARF6, DNAH5, RYR3, SMPD3, EEF1A1, ADAM22, NASP, GSTA1, GXYLT1, KIRREL1, CDC45, SAMM50, DNAJB4, PRELP, CMTR2, BCL2L10, BPIFB6, PCDH20, TIMM17A, SHISA7, ZNF674, ARMC2, PLXNA3, LALBA, CCDC42, FSIP2, ZNF583, RUNX1, TEX11, TTN, RANBP10, ATP2B4, CILP2, SLC17A5, CSMD2, SFSWAP, RNF213, OOEP, LILRB4, ADGRG7, DCTN1, FAF2, QPRT, RHOBTB1, TRMT11, DCAF6, PCDH8, COL6A5, TBX21, HIPK2, CACNA1A, CCDC40, STK11IP, TNFRSF10B, RELN, NETO2, CPNE1, NRP1, NDST4, MACF1, OBSCN, PRKG2, BUB1, HRK, H3C6, ARHGEF38, PHACTR4, ALDOB, RCBTB1, DOCK3, SCAF8, MICU1, AASDH, RASIP1
Column: CAS-114-2145-s001.xlsx-Table_S9-Unnamed_15
Caption: and the coverages of the target regions in all samples are shown in Table **S1**  Table S1  Click here for additional data file

Genes (33): ROS1, MAP3K1, NCKIPSD, PIK3CA, SALL4, MAP3K13, FGFR3, MITF, NUP214, PTEN, TP53, NOTCH2, NCOR2, RUNX1, NCOA1, NFE2L2, CHD4, COL3A1, ZFHX3, RNF213, CARD11, ERCC2, TNC, LRP1B, AFDN, HOOK3, OMD, CACNA1D, DCTN1, RECQL4, ASPSCR1, KMT2A, ETV4
Column: CAS-114-2145-s001.xlsx-Table_S9-Unnamed_21
Caption: and the coverages of the target regions in all samples are shown in Table **S1**  Table S1  Click here for additional data file

Genes (480): SYDE2, ARHGAP20, CFAP263, CILP2, ADAMTS16, FCER1A, RBBP8, KRTAP5-1, AIPL1, NASP, FNIP1, EVI5L, ST3GAL2, CACNA1H, METTL13, ROBO1, ZNF735, FFAR4, PCDH20, STK11IP, CSMD2, PLEKHM2, NHSL2, ANKRD13C, PCDH8, NCOA1, ADARB2, MKI67, CFAP68, LRCH2, ZNF462, SLC23A1, FGFR3, MED17, MICB, FZD6, ARHGAP42, OR5M1, BRDT, DPF2, TAP1, RHOBTB1, RD3, PRSS16, BAHCC1, LAMP2, TRIM50, DCAF6, RPL13, AMACR, TTN, TRIM9, RUNX1, PADI1, PLEKHG2, PTEN, PDHA1, LRRC7, NFATC3, DCTN1, ACAP3, CCDC40, THSD7A, ARAP3, CHDH, MYCBP2, PLB1, SPTA1, ELMOD2, MTCL2, HECTD2, GNE, EMC2, CEP350, TYMP, PALLD, NRP1, MTA2, C18orf21, TBC1D9, LRRC25, UBXN1, CYTL1, CACNA1A, HSPG2, SIX4, SEMA6C, PCID2, CORO1C, PAXBP1, AFMID, SUDS3, PCDHA11, FAM135A, UNC5C, FMNL1, CPNE1, GRK3, ITGAL, SETX, DLST, SLC17A5, SKAP1, TDRD1, EPHB6, TIMM17A, OR9G1, LTBP4, NDRG2, COL6A5, ATOSA, MALRD1, HOXB4, ALDH9A1, KCNV2, ALDOB, RBM6, RERE, ARAP2, NET1, FAM193B, BAHD1, GPC6, SLC30A7, HECTD4, MSH6, VARS1, ELOA, FN1, ZFHX3, ZNF583, BCL2L10, MAPK8IP3, HERC1, INTS6, COL3A1, LDHB, MAST2, TCIRG1, FAM133A, AQP11, OR2AG2, VGLL4, TUT7, GARIN5B, AFDN, MID1, ABCC5, STRN4, PYGM, FRA10AC1, MAN1B1, FPR3, MICU1, IMP4, TCP10L, PIK3AP1, MBLAC1, ARHGAP33, TDP2, SCAF8, GXYLT1, CSTF3, ARHGEF38, BPIFB6, ATP8B3, RGS20, SLC9C2, CD109, SMPD3, CLPB, COQ10A, U2SURP, CELSR3, AHNAK, CCDC42, PRPSAP1, OR2M7, PRKG2, BRMS1, NLN, HDX, NDST4, NWD1, SCN8A, ACACA, FIBCD1, WDFY4, ADAM22, INO80, FBXO34, ITSN1, HRK, ANKRD12, SBNO2, GABRA2, PCDHGA1, AASDH, AMER2, PAFAH1B1, ANKRD6, DMRT3, PPM1A, NOTCH2, CTTNBP2NL, LRRC14, LRP1B, EIF2AK3, SFSWAP, LILRB4, PHACTR4, HFM1, ABHD11, CCNT2, ZNF496, RASIP1, ARMC2, GLB1L3, SCX, MGARP, AGMAT, DCHS2, TTC36, GPR137C, LTN1, ADGRL2, ST3GAL5, RELN, TP53, DTX3L, PRKCZ, SLFN11, TRPM8, ETV4, CDK15, PLXNA3, ROS1, PHF3, CREBZF, NOTCH4, SKIC2, CABIN1, ITGB8, CPEB2, SCAMP4, CEP85L, DNAH5, OTOGL, RHOBTB2, GKAP1, CD1A, DYRK1A, CORO2B, CMTR2, MYO1B, ATP2B4, KRT12, DOCK8, LAMC3, NUAK1, CHMP4C, NOS2, FAM220A, CTDSPL2, MYL4, OSBPL7, OBSCN, RANBP10, SALL2, RYR3, NCOR2, RGL3, TIAM2, TBC1D20, RNF213, SIGLEC6, HIPK2, ZFAND1, MACF1, EHHADH, KIAA1549L, ELAC1, MYH6, LAMB1, AUTS2, SNX4, KIRREL1, FSIP2, GREB1L, PHLDB2, SLC12A4, CDC45, NAXE, DOCK3, PLAAT4, TP53BP1, USP54, EPHB3, DGLUCY, OR5D18, C10orf71, IDI1, CENPX, VSIG8, ROCK1, KLK9, DOCK5, MFSD6L, ATP6AP2, H1-4, UQCRC2, GSTA1, TMEM125, RNF144B, ZNF667, DOT1L, TET3, BRF2, KIF1B, MIA2, ZNF713, INTS10, NFX1, VASH1, GPD2, COLGALT1, OMD, RAD54L2, HOXA5, DUS2, PLIN2, ADGRG7, SYNJ2, FMN1, CD248, PI4KA, ABCC10, TTC21A, RPA2, NDUFAF3, SLC39A12, SGO1, SENP6, FAN1, HNF4A, ABCB4, DDIAS, CBFA2T2, SLC5A12, SALL4, XDH, THRSP, OTOR, TIE1, NFE2L2, CALCB, NBAS, LALBA, SERPINB7, USP40, SCARA5, WARS1, ARL8A, CFAP251, TNFRSF10B, ZNF792, LOXL2, IL33, NFATC1, OR10X1, PRELP, NLRP13, POU4F1, UCK1, ARF6, RARS2, DLC1, TECPR2, HOOK3, NUP214, SHANK1, NFE2, ARV1, ZBTB11, CDK5RAP2, SLC6A16, SLC6A7, GFRA2, DDX50, CNN2, TRMT11, FANCI, NFYC, MUC6, SLC26A9, RAB3IP, PRR15, DNAJB4, HEATR3, YEATS2, NHSL3, PARD6B, CARD11, TNFSF13B, MUC3A, IFT54, ACSS3, RCBTB1, SP5, BRD2, OR1C1, METRN, DYNC2H1, TRIM47, NPAS1, BRD10, CHRD, MTREX, SOX7, MYOZ2, SNX22, KCTD7, MAP3K13, ST6GAL2, COG7, CLIP2, INA, RBM4B, ZNF589, SHISA7, SAMM50, IQCH, RXRB, NETO2, ZNF674, PCDHGA5, POTEA, SMAP2, TMEM215, DSP, QPRT, SLC35F5, ZKSCAN1, MRE11, H3C6, ZNF530, EPHA6, COL1A2, ERCC2, PPP1R3E, TMEM214, FAF2, TEX11, MAP3K1, CTCFL, WDR90, LONRF3, EIF5, KDM3A, MS4A14, EEF1A1, GFRA1, CLUH, SBSN, OOEP, IFRD1, SACS, CHD4, BUB1, ZNF492, TBX21, PIK3CA, MITF, SIM1, NELFA, RIMS2, PHF20, BRINP1, AHNAK2, TNC
Column: CAS-114-2145-s001.xlsx-Table_S10-Unnamed_5
Caption: and the coverages of the target regions in all samples are shown in Table **S1**  Table S1  Click here for additional data file

Paper: PMC10154883
